Paper: PMC11511704
Source: Rummagene, which extracts columns of genes from supplementary tables. Genes are given as human symbols even where the study used another organism, and not in the table's order.

Column: 10875_2024_Article_1821.nxml-Table_2-Causative_gene
Genes (12): NCF1 CYBA ADA WAS LYST STXBP2 CYBB PRF1 BTK AP3B1 UNC13D IL2RG

Column: 10875_2024_1821_MOESM3_ESM.xlsx-OMIM-Gene_name
Genes (1101): PON1 SARS1 KIF1B SIGMAR1 SLC25A13 CHD4 FAH NUP205 HSPG2 RBP4 UBR1 SOD2 AP3D1 RBMX RPS7 DHFR FDPS ENO3 TUBB2A IDH3A PSMB8 VPS13A KRT10 EMC1 ADA HADHA PLXNA1 ATM KLKB1 FLNB CPS1 TRIP11 BAAT CUX1 CHIC2 AGL SPARC ACADM SLC25A10 HADH COPG1 ATAD3A NARS1 MPO SERPING1 GYG1 LMNA CFB PPP2R1B MRE11 CD40LG ATP2A2 GPHN C7 ADH5 FCN3 HP OXCT1 ARFGEF2 PSAP UQCRB NANS IMPA1 TKT DDRGK1 MSN ANGPTL3 COL6A2 EBP CARD9 NEXN RANBP2 ETHE1 PKLR TAOK1 TFRC LMAN2L MYL9 ATP6V0A2 SORT1 ACTN4 RPS14 SERPINB6 IGF2BP2 DLD EIF2AK2 TARS1 DDX6 CYBB CYBC1 PEX11B NDRG1 SOD1 MCM5 ARG1 C4B RIPOR2 MFN2 HSD17B4 ARCN1 SLC25A15 HCCS ARHGDIA PRG4 PPIL1 SLC19A1 ABCB6 ATP6V1A PURA EXOC2 AP2S1 TBCE ANTXR2 NHLRC2 HTT NRAS AMPD3 ITPR2 DYSF TIMM50 LMNB1 HINT1 ATL3 ATAD1 PLA2G4A FAR1 ARPC1B RHCE LEMD2 F13B FCGR3A NADSYN1 MYH9 EPRS1 GP1BA GALK1 UQCRFS1 SPTA1 COLEC10 ALPL PSMA3 UBE3A HBG1 FARSB SLC2A1 GIMAP5 LCK AP1G1 BPGM FECH ANAPC1 MTAP PLCG2 HTRA2 CCT5 COL12A1 SSR4 RELA ERGIC1 EIF2B5 EPB41 UGP2 IDH1 DYRK1A CFH ITGB3 ARFGEF1 CALR FAS PIGT ADD1 SPTAN1 GNAS WASHC5 HRAS LMAN1 STAMBP LMBRD2 TAP2 UMPS RAPGEF2 TAPBP ECM1 BTD LRBA ANO10 POFUT1 ASAH1 CA2 ORAI1 ALDH18A1 KARS1 PRKCSH LCAT MCM2 MYL1 GSR AP1B1 BSG PFN1 YIF1B RPSA CNOT1 LYST EMD NUP93 ATP7A DIP2B SLC35A1 CTPS1 MYO9B GNAQ JAM3 KRAS PLCB3 APOC2 PLAA LBR EIF2B1 FH SLC25A20 CCDC22 C8A PANK2 MATR3 RNF170 LRP1 QARS1 SPTLC2 PSMC3 MBL2 SAMHD1 MYLK YARS1 AFP ALDOA NUP160 CISD2 HNRNPA2B1 LRPPRC ABCB7 GLMN NEK9 ALDH6A1 RPS27 PCYT2 NCKAP1L ACAD9 C6 TMEM237 CDC42BPB EIF4G1 RASGRP2 FCGR2A GBE1 SLC40A1 RAB33B TAPT1 ITGB2 GPX4 NBAS PGK1 TGM3 IKBKG TBC1D24 RPL18 TGFB1 HPRT1 STAT1 TJP2 DNM1 VPS45 B3GAT3 HBG2 CPT1A APOL2 NUP188 APOA2 ATP11A DDX3X PSMG2 PRDX1 DNAAF5 F13A1 CTSD NDUFS3 ALDOB ALOX5 ACHE AK2 RSPRY1 FBXO7 H6PD USP9X STX11 PTRH2 DOCK8 RPS17 F10 C9 FTH1 RPS10 RTN2 PROS1 GDAP1 CLIC2 MYO5A HRG ZFYVE27 GNAI3 NNT TPM3 ATP6V1B2 IRAK4 TMCO1 AAAS TMC8 ATP6V1E1 VCL WNK1 GDI1 VPS4A ATP2B1 TPP2 NUP88 WBP2 CETP CAST GARS1 BAG5 RPL15 SLC25A21 DNAJB2 MACF1 TMX2 HK1 RELN OTC FCGR1A CAT F7 SLC30A9 DNAJB11 ABCB11 VIM HSPA9 TMEM63A STT3B JAK2 PRKACB CIB1 TOM1 LDLRAP1 ADSL SLC25A1 SPTLC1 FLAD1 LCP2 COMT EXOC8 SERPINI1 AGK CR1 SDHB C1S COPB2 AFG3L2 CD44 EEF2 ITGA2 DEF6 CAPN1 CIT NDUFA10 CSTB BLVRA SLC37A4 TUFM ANXA11 ABHD12 IKBKB LPIN2 HMGCL P3H1 SNCA AIFM1 CYB5R3 MYL4 AARS2 ALB SMS PSAT1 RDH11 MTOR PDCD10 SLC25A3 TANGO2 COPA DHODH CD36 ACE ACTN1 RALA UNC45A WDR45 VCP TMC6 CPT2 BCAS3 JAGN1 ATP6AP2 PCCA SCYL2 SEPSECS UFC1 WIPI2 VPS35 IGBP1 ACTB TNIK PRKDC C1R EIF4E BCAP31 AHCY PLCB2 CNP DTYMK SLC39A7 NAA15 MPIG6B PLEC NDUFA13 MINPP1 SLC25A12 ATP5F1A FGB LAMP2 LDHB ETFDH RPS28 APOB PEPD ANK3 CPN1 NT5C2 BCHE NT5C3A MBOAT7 CYBA SRC HNRNPU SLC25A24 TMEM43 VMA21 TARDBP PEX14 RPS24 SMC3 CYB5A MYH11 PTPN1 PPP1R21 RAC1 GNB1 FUS DPYD ATP11C GYPC RNF213 PML ANK1 VPS51 SEC24D CCDC88A MTHFD1 FIBP FKBP5 RPS19 KIF2A AK1 COLEC11 NDUFS2 ELANE LTBP1 PTPRJ PI4KA PIGK MAN2B1 CFD IBA57 EWSR1 HERC1 PFKM PARK7 WDR37 COMP FUCA1 MAN2C1 NDE1 AIP PRKCD PPA2 UBE4A RAD50 UQCRC2 JAK1 PHKA2 MAPRE2 CDC42 SRP54 SEC23B SERPINE1 PTPN23 APOL1 AGRN TBXAS1 EIF4A3 KRT3 ADAM10 ACTC1 CYFIP2 CLCN3 OAT SHMT2 RPS6KA3 RHOG DNM1L MMP9 CLCN4 COLGALT1 FGG AMPD2 POR HMCN1 PLVAP GUCY1A1 WDR11 NDUFB9 TTR SBDS NCOR2 HNRNPK SUCLA2 PLD1 PLG NCKAP1 COL6A1 UNC13D ADD3 UROS MARK3 NCAPH PITRM1 PLPBP ALDH4A1 CST6 COX4I1 VPS11 B3GALT6 PGAM2 SERPINA1 TMEM222 CRADD LSS WAS ISG15 RP2 RAB3GAP1 COL6A3 ACAT1 C3 PPCS STAT3 CRPPA ICAM1 APOA1 GPD2 MYH14 ATG7 TPMT FGA DDB1 GLUD1 MTM1 BCAM ATP6AP1 CPOX PPIP5K2 GNA11 C5 PKP1 SLC9A1 CFI FN1 ETFA P4HB CLCC1 TIMMDC1 TUBB4B MAGT1 SCYL1 PFKL MTX2 COPB1 KRT14 MS4A1 MAPK1 PRPS1 CD3E PRDX3 VWF HARS1 CHUK DYNC1H1 PSEN1 DNM2 NUP107 COL1A1 SELENBP1 ART4 RAB3GAP2 KRT16 CLCN7 CCDC47 CAPN5 TPI1 TUBA8 PSMD12 COASY AP2M1 SRP72 HSPB1 UROD NCAPD2 IGFALS VNN1 KEL VIPAS39 PPOX F9 UQCRQ PANK4 SPART ERMAP BAX FBN1 KCNN4 SBF1 PSMA6 FLNA CTH NDUFA9 DCTN1 RPL10 MPDU1 JUP GCLC GP1BB ICAM4 EFNB1 APRT PTPRC ADIPOQ SERPIND1 RPL27 C8B KNG1 ABCG2 PAICS SEMA7A OGT HCK UBA5 SLCO1B1 TUBA4A DDOST DIAPH1 TBC1D20 YME1L1 ATP1B1 GP9 TF SMPD4 NCSTN SMAD2 AQP1 NCF2 EIF2S3 PLTP LDLR CARS1 WDR1 SCARB2 NCF1 PIGS REEP6 ZMPSTE24 DGAT1 FCSK SH3GL1 SLC25A46 DSP CTSB RNF31 FYCO1 TGFBI CD2AP INF2 RPS15A AARS1 IGF2R SQOR HMOX1 SLC44A1 XPNPEP2 NCF4 CYCS APCS UBQLN2 ADAR SERPINF2 FLNC ELP1 APOC3 PHKB TECR MASP1 ACO2 CYC1 AGT QDPR STT3A HDAC6 PRPF8 POGLUT1 SERPINA3 EPB42 ITPR3 NDUFB10 GRHPR DCXR EFEMP1 RPIA CARD8 SMC1A SEC31A XK PICALM NF2 PPP1R12A STXBP1 NEDD4L DLST ACOX1 H1-4 SLC4A1 NDUFB8 APPL1 CLN6 SLC25A11 HADHB VPS13C GNAI2 GYPA ITGA2B NUP85 SLC16A1 PPP2R5D ETFB GYS1 TNPO2 IDH2 AP4B1 SAMD9 PGM1 LPA ITGA6 GSS KRT2 IARS2 TUBB1 PIEZO1 HNRNPH2 C1GALT1C1 PNPO FBLN1 RAB18 PRF1 ATL1 ALAD ATP1A1 ADAMTS13 TRPC6 SORD STEAP3 PHB1 HLA-A PPP2R1A FTL SYNJ1 GALNT2 NDUFS1 UBA1 HIBCH CC2D1A GLUL ABCD3 GP6 RARS1 ATP7B C1QB FUT8 UQCRC1 OPA1 PRKAR1A SERPINC1 OGDH SEC61A1 PIGU SLC12A6 WARS1 PCSK9 ALG1 GBF1 TBK1 GMPPA ABCC1 AGO2 HSPD1 GMPPB CD3D VAC14 PRUNE1 MAP2K1 ADPRS ACSL4 DIS3L2 MMP2 MICOS13 AGXT SERPINF1 SCP2 H4C1 RAB11B RINT1 PNPLA6 RPS23 COXFA4 SERPINH1 PSMB4 PPP1CB LYZ HLA-B NQO2 MARS1 ARHGEF1 HUWE1 HAGH ACADVL REL KRT6A PYGL SLC9A9 IARS1 KRT17 HYOU1 CAD ECE1 NUP133 SLC6A6 PNP CUL4B SDHA ABCD1 STX3 NSF MVD TAP1 SLC9A6 CASP14 YWHAG LDHA HLA-DRB1 ADK ATIC PTPN12 ACAT2 C8G FLG SUCLG1 HLA-C KRT9 TPM2 SPTB BCS1L SF3B1 SLC25A4 ASPSCR1 PAK2 LNPK OXR1 DSG1 ABHD16A TCIRG1 KRT1 COG5 LARS1 PCK2 DNAJC6 EIF2B3 PLS1 HNRNPA1 SFXN4 PRKG1 FLG2 RAC2 CLTC MOGS NDUFB3 SRGAP1 B2M GCLM RAB27A ASPH ITPR1 FERMT3 SYNE1 GTPBP2 RBM8A PRKACA GNPTG TMEM165 STIM1 HMBS RHOA HABP2 ADCY6 CP RDX DARS1 IMPDH2 COA3 TRAPPC11 ASL EPX CALM1 NUP214 C1QC EFL1 OTULIN TOR1AIP1 SEC63 PSMB10 VPS35L ACADS F11 DNAJC5 ANO6 SMCHD1 SHPK GOT1 CORO1A CBL TNC GLS WDR81 RAB7A PHGDH PMVK AP3B1 ALDH3A2 VPS16 TNPO3 SYK KIDINS220 SEPTIN9 TALDO1 CUL3 TOR1A CD247 ALOX5AP SLC33A1 LMNB2 ATG16L1 EHHADH SEC23A GANAB EPG5 BICD2 ARHGEF2 C1QBP STXBP2 GNPAT PAFAH1B1 MAGED2 SERPINA6 ADAMTSL4 ANXA5 PROC PIGN PRNP SGPL1 TPM1 EXOC7 VAPB RASA1 CFHR5 CSNK2A1 HBA1 ATXN3 AP4E1 LONP1 LRSAM1 TUBB F2 SPTBN1 GPX1 TYMP RAP1GDS1 THG1L GPI MESD MARVELD2 OPTN USP7 DOCK2 ANKH HBB VARS1 CA8 HBD AHSG ACSL6 RRAS2 MDH1 DPM1 NUP155 HSD17B10 ALDH2 MIA3 C4A ATP2C1 ERLIN2 FYB1 PTPN11 TBCD UPF3B FIG4 NSDHL PPIB GALT GBA2 TKFC IVD BTK SERPINA7 GGT1 DNAJC3 F5 C2 HEXB GK RHAG EIF2B4 APOE EGF EIF5A ATP2A1 DLAT AGPS NUMA1 SLC14A1 STK11 ABCA7 KRT5 GOT2 G6PD SLC27A4 ACACA RB1CC1 MAP2K2 ERLIN1 RPL13 NBEAL2 SYNE2 GSN RPL5 PLOD1 NDUFA11 PLOD3 SLC25A22 LRRC8A IQSEC1 TNXB MYOF PMPCA MIB1 MDH2 CHMP4B CSNK2B
